Paper: PMC6274345
Gene lists read by software from the paper's tables and supplementary files (Rummagene). Names were converted to human gene symbols, whatever the organism studied; row order is not kept.

Column: molecules-21-00933.nxml--Primer
Caption: FastStart Universal SYBR Green Master (ROX) (Roche Applied Science, Basel, Switzerland) with corresponding primers (**Table 3**)  Primers for different human genes used in real time PCRIL-10ReverseIL-36RIL-38IL-13FoxP3GAPDH
Genes (5): IL36R, IL38, IL10, GAPDH, IL13
